Gene lists read by software from the paper's tables and supplementary files (Rummagene). Names were converted to human gene symbols, whatever the organism studied; row order is not kept.

Genes (8): MSMB ADSL PNP HPRT1 ADA PPAT APRT XDH
Column: Data_Sheet_1.docx-0-Abbreviations
Caption: cDNA from cells was diluted five times. The primer sequences have been listed in **Supplementary Tables 1**  Click here for additional data file

Genes (11): ADSL PNP HPRT1 APRT PPAT PRPS2 BMAL1 PRPS1 CLOCK ADA XDH
Column: Data_Sheet_1.docx-1-Gene
Caption: cDNA from cells was diluted five times. The primer sequences have been listed in **Supplementary Tables 1**  Click here for additional data file

Paper: PMC8047155
